Paper: PMC10132433
Gene lists read by software from the paper's tables and supplementary files (Rummagene). Names were converted to human gene symbols, whatever the organism studied; row order is not kept.

Column: 41375_2023_Article_1895.nxml--gene
Caption: of the EGR3 transcriptome with those of the regulome (Fig. 3E, F) and identified **6**  Genes of the set ‘signaling by the B cell receptor’ (Reactome, R-HSA-983705), their type of regulation by EGR3 and differential expressionIGHMBLKPTPN6CD79ACD22IGHDCD19PIK3AP1CD79BRASGRP1PLCG2FYNPPP3CAPIK3CDPSMB9NFATC3PIK3R1NFKBIESH3KBP1PSMA6ITPR1PSME1PSMB6HRASAHCYL1CALM1PSMA7DAPP1FBXW11PPP3CBUBCPSMB8PPP3R1PSMC1PSMD8NCK1KRASPSMA8FKBP1APSME2PSMD6BCL10PSMB3PSMA2PSMB11PSMB10PSMB7UBBPSMC6MAP3K7NFATC1BLNKIGLC3PSMC5IGLC2PSMD2PSMC3SEM1BTRCNFKBIBORAI1ITPR2NRASPSMC4CHUKPSMD14RELPSMB5PSMA3PSMA4STIM1PSMD4TRPC1PSMB4SKP1NFATC2SYKPSMD3UBA52PSMD10PSMB1PSMD7RELAPSMF1NFKB1PSMD9CUL1NFKBIAGRB2PSMD13IKBKBITPR3PSMD1PSME4PSMD12PSMA1VAV1PSMC2PSMA5MALT1SOS1PSMD11RPS27AIKBKGPSMB2PSME3PPIAPSMD5PRKCBBTKORAI2RASGRP3LYNCARD11
Genes (110): PSMD11, PSMD12, PSMB7, PSMD13, PSMB8, NFKBIE, PSMD10, PSMC5, NFATC1, IKBKG, MALT1, VAV1, PSMD9, CD19, PIK3AP1, PSMA7, PLCG2, PSMC1, PSMB2, PSMC3, PSMD3, BLNK, CD79A, BTRC, PSME4, BLK, DAPP1, PPP3R1, NCK1, ORAI2, CALM1, PSMB6, NFATC2, ITPR3, KRAS, AHCYL1, TRPC1, CUL1, STIM1, LYN, ITPR2, PSMD5, PSMD8, PPP3CB, IKBKB, SYK, PSMB9, SEM1, BTK, PSMB1, PSME1, NFKBIA, CHUK, UBC, RASGRP1, PSMD6, PSMB10, PIK3CD, PSMA5, PTPN6, PSMA6, GRB2, PSMB4, PPP3CA, PSMC6, PPIA, NRAS, FYN, BCL10, REL, CD22, FKBP1A, ORAI1, PSMD14, UBA52, FBXW11, PSMB5, HRAS, PSMA4, PRKCB, RASGRP3, MAP3K7, PSMA8, PSMD2, SOS1, NFKB1, PSMF1, PSMD1, PSMA2, PSMB11, PSMB3, CARD11, SH3KBP1, PSME2, RPS27A, PSMD4, PSMC4, PSMC2, PSMD7, PSME3, NFATC3, RELA, CD79B, ITPR1, PSMA1, UBB, SKP1, NFKBIB, PSMA3, PIK3R1

Column: 41375_2023_Article_1895.pdf-11-gene
Genes (49): PIK3CD, FYN, PSMB8, PSMB9, PIK3R1, CD79B, CD19, AHCYL1, PSMB7, PSMA2, UBC, NFATC3, MAP3K7, BCL10, PPP3R1, PLCG2, BLK, PSME2, SH3KBP1, PSMA8, PSMB6, PPP3CB, FKBP1A, PSMD6, DAPP1, NFATC1, PSMB10, PTPN6, PIK3AP1, HRAS, KRAS, FBXW11, CD22, PSMC1, CD79A, ITPR1, PSMB3, CALM1, PSME1, PSMC6, RASGRP1, PPP3CA, PSMB11, PSMA7, PSMA6, NFKBIE, UBB, PSMD8, NCK1

Column: 41375_2023_Article_1895.pdf-12-Unnamed_0
Genes (49): PSMD2, PSMF1, UBA52, TRPC1, PSMA1, ORAI1, PSMC2, MALT1, PSMB4, PSMC5, PSMD14, PSMD10, PSMC4, SEM1, PSMD7, NFKB1, PSMD1, PSMD9, PSMD3, GRB2, IKBKB, SYK, NRAS, REL, PSMA3, CHUK, BLNK, PSMD12, PSMC3, NFATC2, PSMB5, CUL1, NFKBIB, PSMA4, VAV1, STIM1, NFKBIA, PSMB1, PSMD11, SOS1, BTRC, PSMA5, PSMD4, PSME4, RELA, SKP1, PSMD13, ITPR2, ITPR3

Column: 41375_2023_Article_1895.pdf-15-Unnamed_0
Genes (12): RASGRP3, CARD11, LYN, PSME3, BTK, ORAI2, PSMB2, PPIA, PSMD5, IKBKG, RPS27A, PRKCB
